Paper: PMC3534380
Source: Rummagene, which extracts columns of genes from supplementary tables. Genes are given as human symbols even where the study used another organism, and not in the table's order.

Column: 1471-2164-13-440.pdf-7-Gene
Genes (8): GPC5 ADRB1 ABCB1 SLCO1B1 TSBP1 CYP2C9 ITPA VKORC1

Column: 1471-2164-13-440.nxml--Gene
Caption: treatment with various drugs, some of which are also represented in the PharmGKB (Table **3**)  Drug response SNPsGPC5C6orf10ATM-C11orf65ITPASLCO1B1HCP5ADRB1ABCB1CYP2C9rs1057910rs9923231DPYD
Genes (8): ITPA TSBP1 ADRB1 SLCO1B1 CYP2C9 DPYD ABCB1 GPC5

Column: 1471-2164-13-440-S2.xlsx-Table_S4A-Unnamed_5
Caption: this genome, by comparing it against human reference genome assembly (GRCh37, also known as hg**1**)  Additional file 2Figure S1. Pathway analysis of synonymous SNPs. Pathway enrichment analysis was performed using DAVID program. The enriched KEGG pathways (FDR<= 0.05) identified are reported. Figure S2. Protein domain position and non-sense SNP location in MMP28 protein. Figure S3. Phylogenetic relationship of the SAIF mt genome. The tree on the left shows phylogenetic relationships of human mt macro-haplogroups. The right tree is a Neighbor-Joining tree of U and K haplogroups. The tree was constructed using 210 complete mt genome sequences, which were obtained from the GenBank database, including the SAIF mt genome (highlighted by red). The SAIF mitochondrial genome clustered with the U1 branch and was closely related to the U1a3 haplogroup. A comparison of the SAIF mt genomic sequence against the U1a3 sequence (GenBank accession # AY714038) revealed 14 nucleotide differences between the two genomes. Figure S4. Coalescence time estimations for the U haplogroup. The coalescence time for the U mt haplogroup was estimated by the BEAST analysis [97]. A total of 313 mt complete genome sequences obtained from GenBank that are representative of each macro-haplogroup and each U1 haplogroup were used in the analysis. We calibrated our time to most recent common ancestor (TMRCA) estimates based on published estimate of 660 kya for the separation of the Homo sapiens and Neanderthal mt lineages [98] and the 194.3 ± 32.55 kya TMRCA estimate for the global mtDNA genome tree [99]. BEAST analysis was run with HKY substitution model, the strict molecular clock model, exponential population growth tree prior, MCMC chain length 2M, and a 10% burn-in, as parameters. The coalescence time for the U haplogroup and U1a haplogroup were estimated to be 86 kya and 46 kya, respectively. Figure S5. Relative genetic risk of SAIF in comparison to GIH population represented in HapMap III. We used a set of disease SNPs measured in both SAIF and GIH, and recalculated the LR for SAIF and each of 101 GIH individuals. The histogram of the individual in each risk range is shown for each disease. SAIF individual had a higher genetic risk than 80% of GIH on eight diseases. Figure S6. Contribution of individual SNPs to the overall risk for uterine lyoma is shown. For explanation of the symbols and other parameters in the graph refer to Figure 8. Figure S7. Contribution of individual SNPs to the overall risk for asthma is shown. For explanation of the symbols and other parameters in the graph refer to Figure 8. Figure S8. Contribution of individual SNPs to the overall risk for obesity is shown. For explanation of the symbols and other parameters in the graph refer to Figure 8  Click here for file
Genes (162): RBM23 IFI27 AXDND1 NINL SH3BGR NRDC SKIDA1 PRKCSH FMNL2 FSIP2 HADHB RTTN AK5 ZNF714 LRRC17 OXA1L CARD10 MAP3K1 NOX1 SNRPC GREB1L BMP15 ADRA2B MAMDC2 TP53TG5 GLIPR1L2 ZBTB33 REC8 FERD3L TMIE TTC9C KAT6B PHF2 OR7C2 WIF1 GFM2 ADCK1 HRCT1 CCDC66 SSC5D COBL ACIN1 MAGEF1 MYO5B PRICKLE4 ALMS1 BAIAP2L2 ZNF804A ZNF83 TREML1 TUT7 PIK3C2G AK9 CREB3L2 LSR USP36 EME1 AFAP1L2 ITGB5 TRIM52 NOP9 OR2A14 ALLC NR1H2 SYT14 NPVF SLC36A1 HOMEZ TMEM179 LRRC49 CLDN2 ZNF395 USP20 NOX4 PIEZO1 ARHGEF17 CFAP251 TSPYL1 CLCA4 OR5H6 AKAP9 ACADVL MAML3 ASPN CCDC33 C21orf58 MUC13 POLI PCLO VEGFC TMEM37 GOLGA6L2 URI1 TRAK1 ANP32E CCDC40 CPS1 COL18A1 NCBP3 ATAD5 ERICH3 ALPK1 CEACAM21 C1orf35 SACK1G ZNF525 RIC8A DEFB132 OR4X1 GPRIN2 QRICH2 CEP162 ADGRG4 SHROOM4 OR14A16 ICA1 PTPRZ1 ZFHX4 TTBK1 USF3 ZBTB48 PDE11A RALY HAVCR1 OR52D1 ZNF283 ARK2N ZNF284 SLC38A10 FAM90A1 KLRF1 ENO3 KLF17 RBIS KIF20B PRSS50 TLCD3A CABP1 KRTAP9-9 ATF7IP2 AKAP12 PRDM2 DOK3 MUC4 CFAP74 LENG9 SYNGR1 OR4C3 FAM171B SGIP1 LTF MRPL18 SCN3A CRACD ART5 ENTREP1 UBAC1 ZNF880 SLC35B3 ZNF2 ANKRD31 SFRP1

Column: 1471-2164-13-440-S2.xlsx-Table_S4B-Unnamed_5
Genes (152): ASCC2 OR4C5 ASB10 EXOC6B GRIA3 HYDIN P2RX5 PPIP5K2 CYP1A1 UHRF1 ABL1 CDCP2 OR13C5 AGAP1 DCAKD SARM1 PTCHD3 PARP1 CLTCL1 OR2T12 HRH4 ITIH5 CFAP54 TLCD3B OR5K3 OLFM1 ZNF440 SON STXBP2 ZNF268 GPATCH4 RNFT2 COL6A5 PGC CYP2F1 CYP4F8 METTL17 SKA3 EI24 UBE4A CFAP74 LFNG EFHC2 OR9K2 TLE3 FSIP2 ADAMTS5 HNF1A MICA RIBC2 CFP VWDE SETBP1 VSIG10L NDUFB5 APOL4 OR5M1 PHLDB1 SLC41A3 HIF3A KCTD15 CELA1 ZNF480 SRRM3 CYP2C8 MYL7 P4HA2 OR11G2 B3GNT6 CCDC159 PTGER3 PRB3 NOP16 P3H3 RNF128 GRM6 HJV USP45 PRAMEF11 RPAP1 PGPEP1L OR52B4 IQSEC1 PROSER3 C17orf100 ACSL6 TSLIG2 PRSS48 ZFYVE19 ZNF852 TOP1MT OR2T4 RAB3GAP2 RMDN2 TP53I11 PINX1 METRN DEFB126 OR52A1 KRTAP19-6 PLEKHA2 PTPN4 ZNF880 AK9 MS4A14 TSBP1 ERGIC1 ZNF677 BCKDHA TMEM25 ILK CYFIP2 NDUFS7 RABGGTB OR10AD1 SLC6A14 ZFHX2 LIPA GDPD4 GABRQ OR5K4 PLCD3 GBE1 ITGB3BP MMP28 MANEA PP2D1 MARF1 PARP2 COG6 UBR4 NPRL3 ZNF626 OR6Q1 ZNF474 SYNM AAMDC OPLAH DCHS2 AOAH FAM228A OR13C2 ZNF3 SF1 CD200R1L VTN HYOU1 SMPDL3B ZNF274 CTDSPL ALG12 PDE7B

Column: 1471-2164-13-440-S2.xlsx-Table_S5-Unnamed_3
Genes (64): CD207 HYDIN TSLIG2 LIPA OPLAH SKA3 TRIM51G FGFR3 SEMA3B SPG7 USP45 DIXDC1 CAPZB RAPGEFL1 ZFYVE19 SARM1 STXBP2 RPAP1 CCDC30 LFNG DRC8 ASB10 TSBP1 CYFIP2 ADAMTS5 TLCD3A CELA1 AUP1 GRM6 DCAF7 PGC NPIPB2 PTPRQ PLCD3 SRL SLC46A1 ALDH3B1 ATG9B GRIP2 GNAS RNF144B ASCC2 ACSL6 PRSS48 GDPD4 KCP SENP3 KRABD3 CCDC159 TLCD3B KIF19 CD200R1L P2RX5 COG6 MARF1 SLC37A4 PPIP5K2 CDKL1 P3H3 NPRL3 TMEM91 NLRC3 MS4A14 VWDE

Column: 1471-2164-13-440-S2.xlsx-Table_S5-Unnamed_8
Genes (72): NLRC3 MARF1 COG6 MS4A14 USP45 PLCD3 GRIP2 RAPGEFL1 FGFR3 LIPA DCAF7 SRL GNAS GDPD4 P2RX5 CD200R1L UHRF1 TLCD3A HYDIN SPG7 P3H3 SEMA3B SENP3 KRABD3 PTPRQ NR2E3 ZFYVE19 KIF19 ATG9B CCDC30 RPAP1 SLC46A1 SRD5A2 ADAMTS5 CFAP54 NPRL3 SLC37A4 ACSL6 ALDH3B1 TSLIG2 GABRQ MMP12 VWDE TMEM91 OPLAH PRKDC PPIP5K2 DRC8 AUP1 SARM1 PADI6 CD207 PGC SKA3 CYFIP2 CEACAM20 GRM6 KCP PIK3R6 TLCD3B CELA1 ASCC2 ASB10 TSBP1 CAPZB SLC6A14 STXBP2 PKD1L3 CDKL1 LFNG RNF144B DIXDC1

Column: 1471-2164-13-440-S2.xlsx-Table_S8-Unnamed_5
Genes (52): ADRB3 DNAAF4 HR SLC45A2 FMO3 NAT2 SDHB PON2 TLR1 EPHX1 RHAG MTRR ADA ITPA CTLA4 CHIT1 LEPR BRCA2 AKAP10 FUT6 LOX FRZB ABCC11 HFE CASR HSD17B4 ELAC2 HNF1A LRP8 COMT XRCC3 CASP8 PON1 PHYH SMN2 STOX1 SP110 GUCY2D GMPR IL4R C1GALT1C1 TPCN2 OCA2 FAAH PRNP EDN1 BLMH RHCE ANKK1 GPT FUT3 ATG16L1

Column: 1471-2164-13-440-S2.xlsx-Table_S9-Unnamed_5
Genes (55): XPC OGG1 PON1 C3 OR7D4 ABCG2 PGR ICAM1 GIPR CYP4A11 NAT2 EDA2R ERAP1 HNF1A CFH SLC45A2 PLCE1 MMP9 ELAC2 SCN9A ROS1 OCA2 AGT TLR8 BRCA2 SERPINF1 CENPF ANKK1 ABCC11 GARIN1B ATG16L1 ATR PPARGC1A COMT KIAA0319 ANXA11 CETP ABCB11 SNX19 EPCAM LY9 FCGR2A LRP8 APOE TLR3 TYK2 ATF4 MYH6 HCRTR2 CYP4F2 TAS2R38 ADRB3 ERAP2 DRD2 HFE

Column: 1471-2164-13-440-S2.xlsx-Table_S10-Unnamed_3
Genes (55): CYP19A1 KCNJ6 SULT1C4 IL1B MOB3B C9orf72 SERPINE1 HTR3B ARID5B ANKK1 BDKRB1 DRD2 RGS4 CYP4B1 NOS1AP DTNBP1 FKBP5 CYP1A2 LTA4H GRM3 KIF6 SCN1A SLC14A2 CYP2C19 CYP4F2 HTR7 CHRNA4 HTR2A NOS3 VDR ADRB2 CBR3 GGH LRP2 ERCC1 ABCC1 HTR1A ERBB2 NCF4 SLC19A1 EPHX1 LEP CYP2C8 CHST3 ABCB1 SLC22A16 ATIC ESR1 PPARD SLC22A2 NRP2 TCF7L2 EDN1 ABCG2 HTR2C
